Source: Rummagene, which extracts columns of genes from supplementary tables. Genes are given as human symbols even where the study used another organism, and not in the table's order.

Genes (6): CCN1 CYP11A1 LDLR SLC6A4 TPH1 VEGFA
Column: Table_1.DOCX-0-Genes_2
Caption: abundance at the genus level in sow colonic digesta (top 35) is shown in **Supplementary Table S3**  Effects of fiber supplementation in gestation diet on microbial relative abundance at genus level in colonic digesta of sows  Click here for additional data file

Paper: PMC9133666
